Paper: PMC5519143
Source: Rummagene, which extracts columns of genes from supplementary tables. Genes are given as human symbols even where the study used another organism, and not in the table's order.

Column: v1.xml-Table_2-Antigen
Genes (10): CTAG2, ICAM3, KSR1, NUDT11, NXF3, POMC, PVR, TP53, TRIM39, UHMK1
